Paper: PMC5608723
Gene lists read by software from the paper's tables and supplementary files (Rummagene). Names were converted to human gene symbols, whatever the organism studied; row order is not kept.

Column: 41598_2017_Article_12421.nxml--Symbol
Caption: genes with FC > ± 5 and FDR < 0.05 are presented in Table **2**  The most up- and down-regulated (FC > ± 5) genes in ascending thoracic aorta aneurysm samples when compared to left internal thoracic arteryCDH2CYTL1SCG2IGLL1RPRMLCOL21A1LOC652694LOC652493IGJC5orf46HAPLN1IL6LOC647450CTHRC1SPINT2ARPP−21ATP1B1RPLP1IL13RA2CAPZA1LOC642113DNERRAPH1SPP1
Genes (31): AAK1 ABCA6 ACTA1 ALAS2 ANGPTL5 BTC CIDEC DDX17 FHL5 FZD3 HBG2 HOXA5 HOXA9 HOXC4 HOXC6 HOXC8 LEP MUSTN1 OR51E2 P2RX1 PAK2 PCDH17 PLIN4 PTCHD1 RBPMS2 RGS7BP RORA SEMA3E SRL UBN2 WFDC1

Column: 41598_2017_Article_12421.nxml--Symbol_1
Genes (20): ANKRD2 ATP1B1 C5orf46 CAPZA1 CDH2 COL21A1 CTHRC1 CYTL1 DNER HAPLN1 IGLL1 IL13RA2 IL6 JCHAIN RAPH1 RPLP1 RPRML SCG2 SPINT2 SPP1
